Gene lists read by software from the paper's tables and supplementary files (Rummagene). Names were converted to human gene symbols, whatever the organism studied; row order is not kept.

Genes (5): FCER2, CD19, CD22, CD5, CD38
Column: ibj-27-15.nxml--Unnamed_0
Caption: with flow cytometric markers, including CD5, CD20, CD22, CD23, and FMC7. As indicated in **Table 3**  Correlation between flow cytometric markers and hemoglobin level, platelet count, and leukocytes blood countCD19CD20CD22CD5CD23FMC-7CD38

Paper: PMC9971714
